Gene lists read by software from the paper's tables and supplementary files (Rummagene). Names were converted to human gene symbols, whatever the organism studied; row order is not kept.

Genes (23): AGER RAB27A CASP9 TIAM1 FOXF2 FOXO1 CREB1 FBXW7 ZFP36 PDCD4 PCDH8 FOXO3 DAB2IP MTDH SATB2 HOXA9 RASA1 ST6GALNAC2 EBF2 MTSS1 PTEN RECK ZFAND4
Column: 12935_2023_Article_2972.pdf-19-Target_Gene

Paper: PMC10337107
